Source: Rummagene, which extracts columns of genes from supplementary tables. Genes are given as human symbols even where the study used another organism, and not in the table's order.

Genes (11): ZEB1, CDH1, GPC1, TGFB1, GAPDH, FN1, IGFBP3, ECM1, TSPYL5, CCN2, CDH2
Column: ADVS-9999-e20273-s002.docx-2-Genes; ADVS-13-e20273-s002.docx-2-Genes

Paper: PMC13336384
